Gene lists read by software from the paper's tables and supplementary files (Rummagene). Names were converted to human gene symbols, whatever the organism studied; row order is not kept.

Genes (952): CIRSR, PAX2, GUCY1A1, ACSL3, RPL36A, DCLRE1C, TWSG1, IL4R, UNC13A, ZBTB7A, ADAMTS5, GLP1R, PLXND1, TMBIM6, CAPN3, TGFB2, NEUROG1, FYN, ALDH3B2, SLC38A4, OR14A16, PPP3CA, LAMB1, PTPRC, ATP5PF, PIWIL3, OVGP1, BRCA1, NPHS2, AGMO, SMC2, MYBBP1A, HMGCS2, SLC25A25, WNT1, SERINC4, AP2M1, STXBP6, B2M, GNB4, RBM15B, LTBP1, EP300, PIGR, TRIM24, CDH1, SLC4A7, DDX3X, NRP1, FXYD4, MIS18A, UTF1, GHRHR, IL25, ITGAM, ABL1, PKN2, LEPR, GRB7, LAMC1, CX3CL1, GLA, GTSE1, DYDC1, PRKCI, RAB27A, SDHAF2, STX19, IMPA1, GAL, H2BC15, CA2, BRCA2, COL2A1, RNF185, FOXC1, HTR2A, TAB1, ESPL1, TCF23, DMRT1, TTC19, ADRA2C, KRAS, NOP56, RAP2A, AP2A1, TOMM7, ZBTB1, MAPK9, NFKBIA, GK, CHCHD5, DUSP3, IGF2, FKBP1A, SCN1A, PPARD, NCK1, VPS4A, FMNL3, TOR1A, SRFBP1, FUZ, GNL3L, SNAP23, RBP1, PPIB, EDN3, TUBB6, PDCD1LG2, RAD51B, SCAI, MCOLN3, PPIH, LIMK2, B3GNT6, LATS2, MAFA, HFE, ENOPH1, APP, EEF1D, GABRP, SP100, TMEM101, SLC24A1, GABRA1, USP51, MIIP, KCNC2, AP1S3, MIS12, SYN2, TCF12, STAMBP, PRMT5, SORL1, NRG1, FGF5, ZNF146, FRK, DUSP10, CASP9, EPS8L2, PGLYRP3, RCC2, IFT172, IFT80, SUV39H2, EME1, INTS6, NECTIN1, KIF2C, VAV3, CCL13, SLC43A2, NCKAP1L, SLC1A4, HIF1A, CHD7, PACSIN3, CYP1B1, HAO1, AMBP, CNOT10, RPL23, PIWIL1, ALDH9A1, GATA3, HK2, NLRP10, PRKAG2, CYB5R3, ZFYVE9, SLC8A2, CHST4, ACP5, PSMD1, NR1H2, IL10, GART, STAT5B, FCN1, PROX1, IL11, DSCAM, TIMM21, CIB1, ADAM15, SFRP2, SOD1, HSPA1A, SNW1, PIK3CG, SPOCK2, A2M, WAS, TTLL4, WIPF2, ARPC1A, CD40LG, NXF1, SEMA6A, IL34, ERBB4, PLPP1, CCL3, PDE3B, NYAP1, H3C13, IFIT2, RAB14, MZF1, NLRP3, TUBB4B, GALNTL6, DVL1, PIAS2, CACNA1G, ALDH5A1, MAP2K1, AMN, PML, CAMK2N1, LEP, UMOD, EHD4, EPHA4, CAPZA2, TFAP2A, SLC17A4, IL36B, ATG4C, TNIP1, FNIP1, ANAPC10, PSME4, SYCE2, LRRN4, MAFB, DNAJC6, DHODH, TCTN1, CCNH, BDKRB1, HAUS1, NMNAT1, HOXD8, GAS2L2, STRA8, NAT10, TAB3, LEF1, CSNK2B, ENO4, DLG3, APOF, HM13, MYH11, ENO2, OR7D4, YOD1, P4HA3, KCNE3, GAS2L1, TGFB1, RNF135, CST7, EXD3, HSD17B3, TMF1, BID, ITGAV, CENPF, NDRG4, FOXO3, SLC51A, CAPN1, GNG8, TAF11, PTN, FOXJ1, PLA2G3, KCNK10, PARK7, KRCC1, CXCL12, DCC, BCL3, TSC1, PPP2R1A, MIA3, CHST2, HSPA13, GPSM3, MT3, ACTN3, CHD8, MALT1, H2AC15, LZTS1, ZNF268, KPNB1, ITPK1, APOE, DUSP7, SKA3, PELI3, VANGL2, URI1, CRHBP, ATP5IF1, FES, NCF1, E2F2, DCUN1D5, HMOX1, PDE8B, OR51B2, PDE6B, ZNF462, RNF19A, IFNA17, KCNMB1, TLR9, VAMP4, SAP30, CNEP1R1, MICA, PTPN11, REC8, PSMD12, PCBP2, HMGN3, MAPK8, GPR55, FMN2, FGF18, NEUROG3, RAVER1, BYSL, DNAAF5, EGFL7, TBXT, CSRP1, KIF16B, CYBRD1, NSUN4, MTHFD2, CSF1R, PCCB, PIK3C2G, TPCN2, TRIP12, KCNN1, NUP107, PKIB, HGF, ADCY2, NDUFV3, PIK3C2A, KRTAP3-1, UBE2J1, ABCA1, H2BC12, OR13H1, ESCO2, RAB1A, SNCA, IFNA7, SST, PRKD1, SIRT1, ELANE, ADAM17, SPX, FERD3L, TAF4, H2AC16, STMN2, ICOS, NEURL1, IL2RA, IFNB1, PDIA6, STRN3, CTNNA1, POM121, EML2, PFKFB3, FEZF2, TMEM165, PTPRQ, DEFB114, PKD1L1, LARP1, CACNA1A, ANAPC2, RCSD1, IFNG, MKKS, EIF2B1, CST9, SEMA4B, ARPC3, CCL25, ROBO2, ACVR1, HEXA, LMTK2, SLC2A8, LHCGR, H2BC26, ITGAL, ROBO4, PLEKHA1, RTN3, ARTN, FOSL1, MICAL2, NUP58, KCNB1, CNTNAP1, GAB1, CBFA2T3, MVP, RNF6, HCRT, CHRNB1, FGD5, PLPP3, CDK6, STARD3, LSG1, SNX5, EYA1, MYH6, ADAR, HTR1D, SLC25A32, FLG, KANK1, E2F4, EPB41L5, ATP11B, CDK13, RUNX2, TERF1, ERCC2, RAN, DISC1, NBN, FOXK2, SLC25A23, LGALS1, STRADB, TNFSF18, CDC42EP2, TH, HLA-DRB1, ASCL2, NUP43, SCN4A, EPOP, IKBKG, SEC22A, KCNH2, FXYD2, CACNG6, SLC25A19, RYR2, KDM6B, HAMP, GRIN2A, ARHGEF38, PCSK5, RAB39B, ZBTB49, PF4, PRKCQ, XPC, TRPC4AP, HOXB3, BCL10, ATF3, GCGR, SLC40A1, PRPF40A, GPER1, ANGPTL8, ASPSCR1, IFI6, ATF4, ADD2, KAT5, AP4E1, COX20, FBLN1, RPL32, FGF20, PPARA, PRPF8, CFHR1, AICDA, NDUFS5, NOS2, STRBP, FSCN3, PTPN12, MALRD1, DFFA, ALDH1L2, DNM2, LTF, NPRL2, RS1, LILRB1, SLC22A17, RRAGA, CREB3L1, ARF4, MRPL39, DAB2IP, HTR2B, LZTS2, ATP6AP2, IKZF3, DTNBP1, NKX2-5, GPC3, MUC20, CXCL2, RAD50, DUSP19, TLR3, GRIN1, HNF1B, ALOX5, GRIK5, XK, ESR2, OCSTAMP, CTNNB1, PID1, SMAD3, FGF3, NEK9, HBA2, PRMT7, MMP2, IMP4, ACACB, MTA1, STX17, BMP2, NMUR1, RPS6, ADCY6, SYT11, HACD3, COL4A2, PNPLA2, DYNC2I2, TIGIT, PDZD7, WASL, CNPPD1, SLC44A5, USP1, MEOX2, BBS2, OGN, CYLD, RAB25, NFKB2, DNAJA3, MARCKS, MAG, ATP6V0E1, CDK7, MMP14, NTN3, YWHAG, SLC6A9, MED28, ACSM6, OGFOD1, HAT1, OR5C1, KLF11, ARID4A, NCBP1, RRP8, FOLR1, TP53, U2AF1, CER1, ARFGEF3, TEX15, SULT1A3, RC3H1, LRP4, KAT6A, KLHL22, CDK19, MAPK3, MAP2K5, FKBP15, OTC, IDH2, DBH, F2, TENT2, HLA-DQB2, ZC3H12A, CYP4A11, PON1, ING4, PPA1, CPEB3, FREM1, CRB2, WNT5A, TULP1, NAA15, IRS1, STIM1, HPGDS, SLC25A22, IL27, UBR2, MAP4K4, BPHL, CYP26B1, DYNC1I2, ATP1B1, MIGA1, PSMD2, TGFBR2, ANXA1, NACC1, TRPV4, CD4, HASPIN, TUBB2B, IL36G, SERPINA5, SOX17, MSX1, TCAF1, HMGCR, CRH, TGFA, RPS6KA3, SLC25A36, EDEM2, FUNDC2, GSTO1, ANAPC11, ACAT1, ASTE1, DMTN, DSE, WDR19, TRAIP, CTSA, XPO4, HSPH1, LRRC47, COQ4, UBR5, TXK, MAPK15, LPCAT3, FOXP3, ALOX15, SCN5A, OR6J1, ANXA5, NDN, FMR1, CREB3L2, RPA2, TMED7, NEUROD2, CCL4L2, FIS1, ITGA6, F2RL1, HORMAD1, ATP1B2, KRTAP9-8, PELI1, SLX4, MPHOSPH10, OR5D13, LHX2, IL37, GCK, RNF41, SH3RF1, CAPN6, MTA2, NT5C, WFDC5, MMRN2, CUL5, VHLL, SAP30BP, BRD2, ACTL6A, RNF182, ABAT, GJB5, PNOC, PREX1, NDNF, RPL9, LRRTM4, LDB1, GPR78, KCNMB2, MGST3, CIMAP3, LPAR1, SFRP5, DERA, MYO1C, HAVCR2, ATM, HNRNPA1L2, IFT38, CASP8AP2, FCER1G, EHMT1, PLA2G15, KLB, GRB2, ANK2, DAG1, RSPO4, LRFN3, LILRB4, CACNG5, HNRNPK, PLAAT3, TNFRSF8, H4C16, CHRAC1, GSN, VPS11, ZFHX3, DLGAP5, CALM2, KLF6, DDC, MYH9, TRIM22, HSP90AA1, JAG1, ACOT7, GNAT2, PSMD11, SNAPIN, GTF2I, CPT1A, SNPH, PSMD5, TET3, FGF1, CORO1A, MUC4, DSTN, SELE, ATG5, PLAGL1, OAS3, HOMER1, RELA, ATP9B, SYNGR1, NR2C1, FBXO5, MED10, PRKCSH, NUF2, CTSB, CCR1, APOBEC1, ATF2, TNFRSF21, SLC25A10, ITCH, MEN1, SFTPB, RPL39, SEC16B, BBS4, NOX4, GUCA1B, KLHL41, MOCS3, CYP3A4, PLCB4, HTR3D, PRKAR1A, COCH, ABCC8, PADI2, CHRND, CRYAB, AGT, OVOL2, MICALL1, PAK5, MAP2K2, TBX5, HLA-DRB5, TMEM175, FGFR3, PGAP1, KDR, CDCA2, PPARG, CITED4, UBE2R2, ZW10, ITGB1, LXN, NOTCH2, ACOD1, ACACA, DNAAF3, NKX6-1, RSPO3, PSD, TNFRSF14, OASL, GALNT8, KCTD13, PLRG1, TRPC3, CD163L1, DLX1, UBE2E1, HPR, PARP16, BCL11A, FCHO2, TSPAN33, CD36, ANAPC1, FAM110C, PIP4P1, EHMT2, LYVE1, C2CD4C, CCNT2, NDC1, POLR2J, ADAM9, P2RX7, UGT3A2, NUMB, RACK1, XRCC2, H3C3, ATP1A1, BMP6, DHX38, H3C11, CBL, CHST11, ANKRD50, LSM10, GATA2, SNRNP70, ITGB2, CCM2L, DNAJB11, PREX2, DNAH11, STK39, ANK3, CCL28, HADH, MPO, STAT1, KCNK1, TICAM2, ACADVL, UBB, BCAS3, PDGFC, TCF7L2, SOD2, PRC1, PRKCD, ERO1A, LRCH4, GTF3C4, ST8SIA2, UGT2B7, GALK2, KCNQ1, SERPINB3, LSM3, GTF2H5, MTUS2, RDH14, CHIA, MED7, SOS1, EMC6, UGP2, PACSIN1, RTN4R, SGK1, MRTO4, SETD2, SUFU, OR7D2, GCG, NOP10, PRKDC, PTDSS2, GCH1, SEMA4C, EDN1, PPARGC1A, BRAF, EIF3G, HNRNPC, TRDN, ITGA2B, RUVBL1, CHAF1A, NAAA, GCNT2, NTHL1, U2AF2, INHBB, SLC8A3, SLCO4C1, HMGB1, PPP1R3G, TACR3, MBD5, TDRD5, MC4R, RPL22
Column: pone.0200003.s006.txt--Unnamed_158

Genes (951): RPS6KB1, DLL4, ABAT, PDE3B, FLVCR1, BCR, PTK2B, LGALS2, ITGB1, YKT6, RPL14, TTC8, SELENOS, TRPV2, GSTA4, MMP9, DEFA6, BRCA2, NOS3, BBS4, KIF5B, WNT4, CPAP, OTUB1, CHRNA3, KLF15, SEC11A, IFT57, RAB3A, HLA-DQB1, PEX13, CCR5, MUC3A, NOG, BCL3, MERTK, CALR, PATL1, AFG2A, CLOCK, UBE2K, HIP1R, TRIM59, GNB4, CTDP1, FN1, ACADL, CSF2RA, ISL1, EFCAB7, ZFPM1, SOD1, AKT1, PLA2G15, TMEM129, PDIA6, NCOR1, OTX2, GSTA3, PTEN, PDGFA, BTN2A2, RYR2, GALNT6, AMOT, TPT1, HFE, GDF15, CACNA1C, USP14, SLC7A8, BUB1, TSPAN6, DCTN1, ERGIC3, MDM2, IGHMBP2, MCOLN3, PML, AHI1, ERAP2, GLP1R, PA2G4, MPC2, BGN, WDR75, HM13, ANXA2, ZCCHC17, UNK, ABCA12, RIT2, DDHD1, CSF3R, MYO15A, RIMS2, MYO1A, OR2V2, SLC22A10, KDM5A, CEP290, ME1, SLC5A7, RGS9, NEK10, DACH2, PACSIN2, MEF2C, TBC1D5, AHNAK, H4C6, DNASE1L1, TIRAP, RBP4, OR56A1, CEBPA, RIPK2, TEX261, SLC30A4, F2RL1, CDK14, EHD2, RNF152, PSTK, NCBP3, SMAD1, ST3GAL6, KDR, ABI2, IL26, BCAN, CAMK2G, DSG1, ESAM, TBC1D14, SOCS6, OR1S2, PHKG1, MTMR2, TLR3, GLIPR2, TKT, SELENOK, HEXB, CRHR2, KCNN2, P3H3, RPL10, DENND4C, PICALM, SPARC, NR2F2, AUNIP, KCNA10, STAT5B, PPP1R9A, VARS2, ITIH1, PSMD6, BUB1B, ANKRD17, UTP18, SEMA5A, PCNT, ALLC, SMC5, RPL34, SLITRK4, NIFK, PCSK2, TTLL3, SOX8, BAIAP2L2, CAV3, METRN, LAMC1, MYLK3, IFT172, ADCY3, SLC25A20, SERPINA10, GFI1, BRCC3, STK3, DNAJC10, CASP9, EXOC1, MNX1, AXIN1, NDUFAF6, SLC25A11, MAPK11, TAF4B, ATP8B3, CDC73, MYOG, TARDBP, NLRC4, RAP1GDS1, FEZ1, IKBKB, ARL8B, KCNB1, PRKAA1, ARF1, DOC2A, DEFB127, PFKFB4, ABCD1, REST, FIGLA, NPEPPS, RPL21, LAT, ARHGAP11A, RSPO3, COG3, WDR48, SYK, GMFB, CYBA, UTRN, CHD7, SPTBN5, FLOT1, INPP5B, GPCPD1, EEA1, DLG3, FZD4, MAP2K2, PLAC8, ATP1B2, RPS6KA3, CASP8, JAK2, APBA2, PDPK1, HSP90AA1, NKX6-1, PDE1B, BCAP31, RELN, LTBR, KIF4A, IRF8, TNFSF14, HSP90B1, SLC18A3, NDUFS8, AHR, MYADM, TERT, ENPEP, ASPH, YBX2, ATP2B4, PAX6, BTG2, TTYH1, BMP2, IFNE, AVPR1A, CTR9, PTPN1, DPH3, DNAH11, CBARP, FAS, PACS2, SNX16, ETFBKMT, TELO2, HIF1A, TNFSF11, SLC17A7, JMJD6, MAP2K5, KEAP1, NEURL1, DAGLB, PSMD14, TMOD1, PTPN22, PLK3, APOBEC3H, SERPINC1, TBCCD1, CXCL8, VIL1, HBP1, SMC1A, TBC1D15, AGK, IPO4, FOXP1, BAMBI, NR4A3, HK3, SMPD3, RAC1, INPP5F, PPARGC1A, PRM2, QRFPR, GPX1, HMGCS1, IPO11, INPPL1, DSCAM, DNAH5, APLP1, CXCL13, HAUS8, NUSAP1, CAV2, CCNE1, MOCS1, MSMO1, RAB6A, CDCA5, XCL2, EFCC1, SGPP1, PLCL1, LRP1B, CADM4, ZNF639, TMEM63C, VPS4B, VIPR2, MTHFD2L, PDPN, RPL27, FEN1, ZNF750, DPYSL3, BMPR2, SEMA7A, STAU1, EIF3G, YWHAZ, PPP1R1B, CHRNB2, SEMA6A, ATAT1, BCAT1, TIAM1, HES5, AGO2, VRK2, GPRIN1, SUGT1, KRTAP4-9, VGLL2, RCOR1, PEDS1, EPHA5, SLC4A9, MEF2A, LYN, FGR, PSEN1, CYP27B1, ESPL1, SIRT1, TRAM1L1, DKC1, TRIM32, CDKN1B, OR2A14, LRRTM3, BACH1, MYOC, TRPC4AP, SHTN1, ESR1, S100A13, UNC5C, NHP2, CALM2, LCN1, CANX, PKD2, DLC1, ARID1B, KAT6A, DEDD2, C2CD4B, CEP126, F2, PTPN11, NOTCH1, TMEM131L, PKIA, KIF1A, RASGRP1, ANXA4, KCNE1, EIF2S1, REG3G, CCR8, SPTBN4, SHH, INCENP, EIF3E, MAGI1, FXYD1, RAPGEF3, AKAP9, TAF12, NEFL, IGF1, ENPP7, TRAPPC2L, SYNGAP1, BBS12, TICAM2, YES1, CMKLR1, TENM4, FA2H, PCNA, DNAJC19, SMAD3, HPSE, CLCF1, LRRC15, PFN2, TRPV3, BCL6, ATP5IF1, EFNA3, SLC25A22, MAP1B, CYP4F12, ADAM8, NDRG4, FOXC1, ZEB2, UBE2E2, RTN4, TNFSF15, DRD4, PDIA5, AQP2, GNG2, C4BPA, IL21, DOT1L, LRRK2, KAT2B, RUNX3, GHRL, TSC1, AQP6, GOLGA7B, VPS36, ETFA, ATP6V1C2, SRPRB, REP15, CACNA1A, SELENOP, HMGCS2, RAC2, HSP90AB1, HCAR1, PKP2, GBF1, SP3, DPY19L2, UGP2, CAMK2N1, SYT1, CEMIP, EMC3, NUP58, MC5R, DPAGT1, RAB35, BAK1, ABCG1, ZEB1, MYC, PPIAL4C, AQP1, SHC1, APCS, SRP14, CD34, FANCD2, CAMK2D, CXCL10, CARNS1, ABCD2, SOS2, TSPYL2, TRPC1, G6PC2, YWHAE, RELB, ECT2, GDNF, RASGRP2, PCOLCE2, ESR2, NKX3-1, RMI1, H1-4, HACE1, MAPK14, ATXN10, ILK, CITED1, POM121, MYOCD, EEF1D, ADSS2, SRRT, RAPGEF1, UPP1, SNX32, H2BC14, BNIP3, KIF25, NDRG1, TRH, LIMK1, EPHA2, C5, SLC25A15, MAS1, GALK1, TBX3, ARPC5L, MAPT, CERS1, WAC, NDP, FKBP1B, MRPL24, RPL24, OTC, ICA1, UTP20, GLI2, CCL26, POLA1, EPHA4, TYRO3, HDAC4, DHH, FGG, PSMD3, CDKL5, CYP1B1, UCHL1, RPL22, C1QL4, ODF4, GRB2, NFE2L3, SFSWAP, IL2RG, PINK1, KITLG, PAPSS1, SIRPG, HNRNPH2, GATM, NKX3-2, KIAA1549L, PPP2R2A, HSPA4, ITGB1BP1, DEPTOR, KRTAP19-3, TSPO, SLC6A13, LARP4B, COL13A1, MMP28, ANXA1, OXER1, RSL24D1, TIMP2, AURKC, SLC30A10, MSTN, PARVA, PROX1, ADIPOQ, RHBDD1, POU3F1, ACOT11, NUCB1, KIF13B, IL13RA2, CXCL6, MRPL42, CXCL12, SOCS5, CLIP1, NDUFV1, MARCKS, CIB1, ATP5F1B, PLD6, NRG4, GPAT4, IGFBP5, LIN37, CD1B, FOXC2, HERPUD1, PDGFD, KEL, H4C8, LRRC8C, RAG1, PRDM4, PPARD, IFNA17, CCL13, PRKACA, HNRNPA1, LONP1, HLA-DRB3, KCNC1, THY1, SYT12, RAB5A, ARHGAP6, CXXC1, PELI1, BTRC, MRPL40, CPLANE1, ASIC1, ANKH, FEZF2, RAB26, OR13G1, ATP6V0D1, HSD17B6, NCBP1, MYH7, MYT1L, SLITRK2, STAT3, THNSL1, CNGA2, VPS37C, EXT1, CLIP3, DCAF1, LSG1, ATP6V1B1, DNM1, B3GLCT, DLG4, HLA-DQB2, GALR2, RNF144A, FAM131B, GRM1, PLS3, APP, ELMOD2, OR10A4, PPM1A, ADCY1, AIM2, FABP3, FGF8, GATA3, ATP5MJ, GRK5, CKAP2, NEDD4L, KCNJ14, LRP12, TRIM6, FUT1, CNTFR, MTM1, LPAR3, TRADD, CDC42, MED13L, ARHGEF18, CUL4A, LTF, HCLS1, CD99L2, CACNA2D3, HNRNPD, SEMA6B, LRTM1, MRPL2, ANKRD27, OR5A2, THAP5, CXCL3, G3BP2, SSTR1, TMBIM6, CPLX3, SVIL, SLC6A11, MAF, PTPRN, ANAPC2, NDST1, OR1L8, PDE4D, NAA50, NDUFS2, BBS7, H2AC7, STIMATE, NRGN, ADORA2B, SH3GLB1, SPTBN1, GRIN3B, LENG9, HYAL1, NCOA7, LTC4S, RASA3, OGT, MUC1, APEX1, CLIC4, EP300, NRG1, RP2, VPS45, GCK, ADAM17, RENBP, NPFF, ALG12, TLE4, SDHAF2, TRPC6, USP16, PSMA1, NOX4, HNRNPH3, ACVR2B, LIN7A, EIF4EBP1, DROSHA, CBFA2T2, EPYC, SLC29A2, RPS16, YWHAH, BAAT, FOXN2, WNT8A, CSNK2A1, RNF24, MAP2K1, ORAI2, ADAMTS20, RHAG, ADH4, CXCR6, RGL1, GSTO1, IL3RA, FLRT2, CDK5, BDKRB1, CBFA2T3, TMOD3, C3, TNC, AKAP7, PSMB8, CARD16, SYTL2, ANK1, P2RX1, GLIS2, DSTYK, PRDM15, GJA1, TMC2, ETS1, DYNC1LI2, ATRX, ANO9, ATP6V1C1, XIRP2, PLCG2, H3-3A, DUSP9, HSPD1, AFAP1L1, HDAC9, NUP54, PFKM, TP53, SLC27A2, IGF1R, LMCD1, HCK, KRTAP19-2, IER3, SNCA, RIPK1, CLSTN3, EGF, NKX2-2, ATXN3, DYDC1, DLG1, CHST3, TRIM5, CALCA, OSR1, OAZ1, RPL38, MRPS21, PPP1CB, GLUL, RAB7A, VILL, FASLG, RFNG, CIITA, OPHN1, MED20, GLCE, WAPL, CCL5, CSF1R, GMFG, ACVR1C, SFTPD, BCAT2, ELK1, ADGRL3, TRAF2, PGM1, ALDH1A3, KCNH2, HBEGF, KCNK4, KIF16B, TNKS, TCAP, SLC4A5, FLT3, DNAH1, NAP1L5, PAK5, PIK3R1, ABCA2, ALDH1A2, IL9, ATP6V1E1, PSMA4, IP6K2, SH3BP5, MAD1L1, PRR9, RNF168, GCDH, USP22, PAX2, NTRK2, RPL7, HSF2BP, LAT2, RPL3, PRDX6, S1PR1, FEZF1, IFNA7, HP, CAMK2B, MED1, PHOSPHO1, IDNK, TDRD12, CFTR, SLC17A9, IL7R, BCKDHB, PDXP, SHANK1, FGF13, DFFA, HEXIM2, ANAPC5, IL6, CHUK, MMP7, RFC5, S1PR3, BRAF, OSM, TBX20, CENPM, PLA2G4D, SDS, PTDSS1, FSCN1, FGB, IQGAP2, BCL2, RBM3, POMGNT1, TUT1, IRAK4, TGFBI, AP2A1, SLC1A1, CDC50A, IL12RB1, SNRPB2, PSMD13, PRKN, FIGNL1, SLC33A1, AGTR1, SNAI2, FGF17, MYO5A, PRMT3, HNF1A, EPHA1, GLG1, PSMD10, GFRA4, GC, HIP1, IL10RB, NAMPT, DLGAP5, ILDR2, ULBP3, GSK3A, NME8, MYLK2
Column: pone.0200003.s006.txt--Unnamed_159

Genes (939): SATB1, SOX9, CBX5, PTK2B, SLC18A2, XCL2, SQSTM1, F2R, UQCRC1, ZNF865, SENP2, OPA1, TCP1, CD300A, PSMC2, STIL, SLC7A6, NOD1, FGF22, IVNS1ABP, CHUK, RPL4, PLCG2, MAT2A, TDO2, HCAR1, PGK1, HRAS, MCM3AP, LRRC46, SLC6A12, MYO6, SOX10, SNCA, ERBB2, TAF13, PRKAB2, CXADR, SOX15, TPX2, FLRT3, GALNS, LTB4R, CHMP5, ARHGAP8, DMRTC2, CPB2, RIT1, SOD1, CCR1, SMC1A, SAA1, RDX, PBLD, FER, RCC1, PPARGC1A, POU4F2, KCNA5, IQGAP2, IGFBP1, FLRT1, MYH3, SALL1, CCDC22, ADPRHL1, CYB561A3, ERMN, FAT4, KRT32, SEMA5A, KIF26B, SDHAF3, FBXW7, GBA1, C5AR1, CACNG8, AKT1, LYST, CACNB3, CAMK2B, KIR2DS3, CTLA4, ASH2L, GLRB, USP37, ADD1, NRG1, SIPA1, RIPK3, PBK, CPT1A, RIMS3, KCNS1, ABCB5, TEK, CAPZB, PTK2, SRFBP1, PDCD10, PENK, MTFR2, TACR3, PDIA3, PLA2G2F, NDUFA13, C4BPA, NDP, LFNG, HTR3E, TAF6, DAB1, DPP4, SEMA4D, QDPR, EDN1, CPT1B, H3C11, MFN2, SLC24A5, ADAMTS8, ADRA1D, SLC38A5, SPINT1, RYR2, IQGAP3, ATF3, ATR, PAK3, NUP37, APOB, MTCL1, HMGA1, CHPF, BICDL1, IGFBP3, CMKLR1, FAM156B, RYR1, MEN1, P2RY10, RICTOR, CDON, CREBBP, CRIPTO, GLP1R, NTRK1, COL10A1, PRL, BLOC1S5, NEK10, UBE2G1, LIF, HRC, DPM2, LYN, ACVR1, PSMG4, PLEKHG6, IPO9, KNTC1, TLR7, NR2F2, ATP6V1G1, FMOD, OR2AE1, BGLAP, CYP2D7, SLC17A5, CLSPN, ABI1, QTRT2, BOC, FBXO2, ST3GAL1, NKX2-1, ATP6V1C1, HDAC2, PKN1, GFI1B, RPS20, MBL2, BMF, EVI2A, LDB1, SLCO1A2, WNT7A, NPVF, DPY30, JAG1, TRMT61A, GRPR, P2RY12, DNAJA3, PRMT5, CBLB, PEMT, STX1A, AGT, CLN3, TREX1, SYT15, PRKACA, TPCN1, PTGIS, PAWR, STX5, JUND, EPX, APOC3, MGME1, DEFB105A, MAPK14, ALPL, ZP3, GNAI2, ACVR2A, FLNC, ADSS1, ATP6AP1, SYTL2, IKZF4, GDNF, AGO3, APC, C2, ING2, RAD51C, PTP4A1, C3AR1, GCK, MIB1, PRDX3, EPHB3, SPATA13, TAT, SERPIND1, XBP1, PSMD5, PABPC4, USH1C, POLR1H, TRAF2, TSC2, PTGS1, PSMB2, EPCAM, SDC1, EIF4A1, WDR81, UXT, SRF, TRPV4, TRAT1, JAK2, ESR2, EHD2, CASP3, MIP, CCT8, CLEC11A, PDE4C, IBTK, NDUFA6, FOXC2, HCK, NKX2-8, EML2, LEF1, CDKN2C, LRP4, HSD17B12, ETV5, ITGAM, PARP3, SNX6, BRK1, WNT7B, NDUFB10, TRIM37, LUC7L, NF1, MAP3K7, SLC22A5, PAFAH1B1, GPC5, HELQ, UNC93B1, TNKS, TDRKH, DHX9, RPL11, SGCG, PLEKHA7, MAP3K4, CD244, PAK1, SNAPIN, STX3, RUSC1, AGTR2, IL6, POU3F4, FCSK, KIF23, DNM1, ADORA2B, FKBP1B, MTOR, CBR1, VARS1, ITGB3BP, RITA1, TGFB1, BAK1, NUP153, STARD6, JAG2, KRT31, NSMCE3, CLEC4E, RPS5, STK35, RP1L1, STK24, NR1D1, ATP11C, KCNN3, ZFP90, GMDS, KIF1C, ANGPT1, EXD1, CPSF2, FIP1L1, STT3A, GATA3, TBX5, EGLN2, KRAS, SMYD3, NDUFAF4, ANAPC1, LBP, FURIN, VMP1, MEF2A, ADRA2A, ARL6IP1, H3C15, GDF9, ID3, RPH3AL, SYNE3, WNT9A, KCNJ10, ZSCAN32, RNF5, MCM8, ARTN, ZNF703, RAB9A, FCRL5, SYCE3, OMG, PLA2G2E, OR6C75, SLC38A8, NTRK2, UST, CHCHD3, MTNR1B, CAV3, YEATS4, FCER1G, HIPK2, RRBP1, HOXA5, RXRB, RAP2A, CENPU, AIFM1, APOE, GPD1L, EDEM2, PLA2G4B, BMP10, SCN3A, TRAF5, PICK1, NR4A2, ADA, PLN, P2RX2, CD36, NOB1, UBAP1, INTS13, TACR1, MRPL22, YKT6, MXI1, MRPS34, ADAM17, SRC, RAC3, POLA1, EPHA4, BTN3A3, NDEL1, RPA3, BABAM2, ADAMTS7, EPO, SMG7, SPG7, IL15, CDC42, IVD, TAP1, CTNNB1, EDNRA, CD81, SOX11, POLG, TRPM3, HTRA4, ILK, BMP8A, SCYL2, ATP7A, IFT43, TENM1, GTF2H3, HMGB2, SLC23A2, AVPR1B, TBX2, PSMA1, KLK7, ZFYVE27, TXN, MUC5B, RNF19B, TRIM32, FGA, KCNB1, CYFIP1, SEC14L6, IQUB, AP1S1, ATP1B4, PTPRR, STXBP5, SLC25A47, SOX1, PSENEN, UNC5B, WNT4, STRA6, JUN, CKAP2L, CHMP2B, RFC5, KCNS2, NME2, RPS23, CCR10, SMG6, DCXR, MAP3K5, OR2A4, PLA2G12A, USP6NL, PTPN23, PCSK5, BEX3, CACNA1I, SYNJ1, CBX2, RAP1A, GCGR, IL1A, ITGB3, SLC6A1, COX7C, DERL1, DTL, ALAD, CCR6, SORBS3, HMOX1, FOXC1, HMBS, LYPD6, BATF, VASH1, YWHAB, CPLX1, CXCL11, CSTB, MRPL9, ENC1, TRPM4, CHFR, ADAMTS9, RAB6B, DNM2, PQBP1, WBP2NL, DRD1, SMAD3, ADSL, RNASEL, CPA3, SLC25A48, APBB2, TMEM216, TRAF3, GUCY1B1, ADAMTSL4, RPS19, CFLAR, RPS18, C8orf44-SGK3, SRI, TRAPPC5, RRAGB, TSPO, B3GNT2, ADGRV1, PAQR6, KCNC4, PIAS1, ACAD10, BLOC1S3, ITGA2, TMX3, GJA1, EHD1, MGAT1, PSMB6, SCN2B, DNAI2, SLC16A10, CRYL1, KCNJ4, GCNT3, CDH2, GK, MYOD1, STIM1, TICAM1, SNX14, MRTO4, DYNC1LI2, CGREF1, PFKFB1, VAMP8, CCND1, DUS2, ATP8A1, NCOA2, HTR1E, CYS1, GAPT, KCNG4, PRKD3, SETD2, GALR1, GNA13, CSH1, MT1F, FOXO4, KRT8, HDAC9, PDGFRA, FRMD5, BSG, GPX1, OR10A5, ENO2, NOS1, LRPAP1, BMP5, KAT6A, GNPDA2, GRP, SLC4A1, TGFBR3, PGLS, LEP, CXCL14, WASHC1, KIF1A, PITX1, APOA2, CPSF6, PSME1, ARL2, DICER1, KCNQ1, HLA-DPA1, NR1H4, MCUB, ACTRT1, GJA9, RBPMS, EEF1D, H2AZ1, CXCL9, ELMO3, H2AC7, GPER1, MPDZ, UHRF1, PTPRA, AVP, IFNL1, MT1X, UPF1, SLC26A11, DENND1A, GOPC, MTMR4, SLC25A6, WNT10B, SLC25A35, REN, CD2AP, C2CD5, PIGT, TNN, SLC38A11, WNT9B, PPP3CC, GDF6, THOC1, RARS1, PCK1, NUP205, CXCL13, MBOAT1, DUX4, ACTL6A, PRKCE, ID1, NDUFC1, HTR2A, NDFIP2, PKD2L1, PAQR8, FKBP4, PGAM4, PYGB, GRB10, CREB3L3, ATP2B4, CASK, HYAL2, PKLR, FRMPD4, ARMC1, ATP6V1B2, PCSK1N, FBP1, RAB17, SET, DNALI1, NUP62, AP2S1, AP5M1, PDGFC, STK11, HORMAD2, NIPBL, KDM7A, SLC38A6, RAB3GAP1, UGT2B11, FBXO4, PIN4, SEMA6B, TFAP2A, VCP, DEPTOR, IBA57, SRPRA, GET3, ARHGAP45, LRP1, ARRB2, CHST2, ITPR2, KPNB1, BCHE, NT5C1A, SPATA31C2, GPR52, ADRB3, PGLYRP2, PRPF19, NFASC, PGP, PVALB, ANXA6, DCSTAMP, CLDN9, HELT, P2RX4, CALM3, SGPL1, FXR1, RASSF1, PHPT1, GJA3, CBLL1, ICE1, ARG1, SELP, SLC2A4, HSD17B3, PTGS2, EGFR, DDX39A, DOCK7, ADAM15, MRPS24, ISL1, ACSF3, NANOS2, GATA4, PCDHB9, GOLGA5, WNT5A, SRRT, H4C14, CHD7, HOXB8, SHANK1, CDKN2B, H4C5, BCL2, RYR3, HERC5, NAE1, S100A6, CACNA1S, MAP3K11, ODF2, CD9, NLRP12, GLUL, ETFDH, SCNN1G, SPI1, FEZF2, KCNJ8, TECTB, GSK3A, COL19A1, PTPRO, TAF5, CILP, TESK2, BOLL, RSPH4A, ABI3BP, PSMB10, BMP4, PARK7, PAK2, BRAF, FLCN, TK1, PRKCA, TLR2, ITGA5, LIAS, RAC2, SYNGR1, ANKRD11, AMT, SSTR2, MT3, P2RX3, CD63, FOXN3, PRKACB, FCN2, SEMA7A, FOLR1, GTPBP4, RGN, POLD1, KMT2E, LANCL2, NPFF, COPS3, DRD2, DYSF, RPL17, ACTG1, RRP1B, TSPYL1, OR8D4, RARA, GNAS, SORCS3, MAP4K5, EYA2, PALM, CCR2, GABBR1, TWSG1, PHLDB2, CDKN2A, PSMB4, KLHL18, GUCY2F, RAPGEF1, ANXA3, FZD2, WASF1, OPN4, FGF1, KLHL21, PLCG1, ESPL1, SFRP1, STXBP2, UBC, COPS5, NPW, BDKRB2, FYN, SLC35B3, NECTIN2, TRIAP1, COXFA4, CCS, DNAJC3, ASF1A, CCR7, PTGES2, PSME4, ARHGAP4, G6PD, SCARB1, CSGALNACT2, NTN1, NDE1, ELFN1, ALDOA, EVA1B, CDC42EP4, PPP3CB, HIF1A, AKAP5, NR0B1, RAB21, IL33, PREX2, BAX, PKDREJ, ECHS1, FBXO7, ANAPC5, CEP83, POM121, RB1, SLIRP, MAPRE1, PTPRC, PSMA6, BICC1, INSRR, KDR, TNFSF11, RPL35A, GLI2, EPHB1, CIDEB, H1-4, GTSE1, MAPK8IP3, ALG5, TSKU, KCNA6, VANGL2, TMLHE, ABCB7, MAP3K3, MCU, CLK4, MARCO, MAPK9, USP19, KCNK16, PLD2, POLR1G, KIF16B, ITGB1, NSMCE4A, MALT1, ATXN10, TBC1D5, RPLP2, PIGK, AXIN1, S1PR1, RPL24, IGF1, AIF1, P2RY13, PTPRH, TXK, PAM, MYOCD, SGK1, PRKCD, ZACN, ITLN1, P2RX7, FAM20C, TNFRSF12A, NOS3, CRCP, MAEA, CYP26B1, OAT, PLOD2, SNW1, DOHH, GBA2, KRTAP4-3, RAB33B, SEC61A1, KLHL17
Column: pone.0200003.s006.txt--Unnamed_160

Genes (933): RPS6KA1, AXIN2, SKI, NOL3, FIS1, PGAM2, TLR6, DRD5, TNRC18, DBNL, KAT2A, LY86, RNASEH1, OMP, CABP4, AP5S1, GNG3, JAG1, RPL12, ELOVL7, SEPHS1, DZIP1, PIGM, WNT4, RAB13, TAB1, DSE, TUSC2, ELAC2, TLR4, SNF8, DLD, HFE, SLC39A6, GMPR2, ARSA, MICALL2, AKR1D1, MUL1, NELFB, CNN2, CDH2, CASQ2, PDK3, BMP7, UMODL1, HIF1A, ADAM2, FYN, PACRG, DUSP3, P2RX7, IGFBP6, NDUFB4, NHERF1, DNM1, ABAT, PAM, R3HDML, PGM2, BAIAP2L1, PLIN3, PRSS48, CYP11B2, NOX1, KRTAP5-4, DIPK2A, MAPRE2, CNOT12, NUP62CL, PKD2L1, HRG, OR4F21, NAA25, DKK3, SUN1, TRIP13, TP53BP2, COX7A2, NLRP6, AKT1, FLAD1, CLIC6, SYTL4, CD40, KCTD17, CLEC11A, GNAO1, GRIN3B, NOX4, TBC1D5, IP6K2, ROBO2, TGFB2, CD86, DZANK1, CAMKV, ZNF683, ABLIM1, USP21, MED4, PHGDH, BYSL, POLR3D, ZNF335, MARK4, MOCS1, PTPRJ, HLA-C, ZNF358, LMOD3, ACTN1, SSTR3, BMPR1A, COL1A1, ZP3, HADH, COL27A1, HTR3A, ETFDH, KLF4, CACNA1C, PLCL2, CD38, RPS6KA6, TBP, SGK2, ARPC5, HES6, RPSA, NAIP, WLS, NUP107, LATS1, PSMD1, MARS2, ESRRB, IL23A, SLC75A1, PIGT, AVP, SLC9A2, SCPEP1, FGF8, IFT38, UVRAG, PLEK, CACNG6, RFC2, SLC47A1, PARK7, EHD3, SRPRB, HSPA4, FZD1, SPATA24, BIRC7, DISP3, CASK, POU4F1, GTF2F1, SYT1, LGALS9, SLC25A39, AXIN1, SYK, MEF2C, CYLD, TET1, RNF14, CHMP2A, ATP2B2, ATG4D, GSN, HK3, HOOK2, GPR26, USH2A, CDC42BPB, HLA-DRB4, STX17, CNNM4, TCF4, FGF19, MAOB, RAPGEF2, PID1, UFD1, EPHB1, C2, B3GNT5, RPL37, ARID3A, PSEN1, PDGFA, RELA, MSH6, PTK2B, EIF1AD, NPTN, CDKN1A, TSR3, RPN1, PTPN1, GLUL, RB1, S100B, KCTD18, CXADR, STX5, NTRK1, SSTR5, EXPH5, ERN1, KCNA5, FGFBP1, ELMOD2, OXT, HRH1, TNF, PRKCQ, GEM, REEP2, SAA1, LONP1, CLN6, CABIN1, FGF16, SUMF1, ARHGEF38, NLGN1, CD74, PARVA, HMGA2, PROCA1, MAPK7, LSM14B, BCL3, PSD4, SHANK1, SNCA, SEMA3G, HDAC4, ULK2, ERBIN, ODC1, PTPRK, GH2, LAIR1, RAB18, TBC1D7, ANKRD49, OR6C65, WDR35, ASIC1, DNAJC15, MID2, CLASP2, KIF2B, YKT6, GPD1L, CUL1, LMAN1, HERPUD2, CNOT6L, HMGCS1, CUX2, ONECUT1, FBXW11, UIMC1, SPTBN2, CEBPA, SORT1, DCHS1, CRTAC1, ATP2B1, HOXB3, RFC5, FSTL3, PRKN, MAP1S, SLC1A3, SRC, SLC24A2, OR5F1, ARHGAP6, PSMA2, TNC, RGP1, SYT5, TOP2A, PTGER4, SHH, RPL27, GHSR, ATP6V1B2, PCSK9, GH1, APOBEC3H, DNMBP, WAC, UCN, SOX6, AP2S1, CCR5, UNC13B, LCK, KCNG3, SMURF2, PKD1, ABL2, CCDC40, YIPF1, PRG3, ADCYAP1R1, ALG3, MTMR3, SHROOM4, HLA-F, ELOVL6, TBL1Y, NUP214, SLC7A1, BMPR1B, WDR11, CUBN, MEOX1, CLEC1B, NAB1, RB1CC1, RORA, ACTR3C, IL1B, CSK, WDTC1, CASP8AP2, RAPGEF4, WEE1, RACK1, ATP6V0D1, UGT1A10, CNOT7, PIK3R2, OR5I1, RSL24D1, PYCR2, THTPA, SEMA7A, SRY, ZNF205, IFT27, FFAR2, CAT, YWHAE, PLSCR1, GJD3, GBX2, DNM2, PAK2, FLRT3, LPCAT2, NRXN3, CYP4F2, CEACAM5, TECR, MED13, GNG5, INS, MYCN, HLA-DQA2, MAPK3, TFAM, BRIP1, SPAG6, ATP1A2, CSKMT, TMEM163, WNT16, GABARAPL1, DHODH, ATP6V0B, KCNJ10, LIPA, STX6, TMEM119, CEP68, NLGN3, METTL1, PYCARD, KCNN4, PDGFB, SCGB1A1, S100A13, PEX7, SMN1, OPRD1, SOCS1, SP3, MCIDAS, FAU, MMP26, H1-5, HELB, KEAP1, H3C2, CENPL, TMEM198, ACAD9, MYF5, TCTN2, IMPACT, ZC3H8, ATP8A1, IARS1, ISG20, CACNA1S, PKHD1, CFTR, CASP3, FSCN2, CCL3, ID1, ABCD1, CUL7, KCNC4, NUP54, PRTFDC1, IFNA5, UBE2G2, PCBP4, SIX3, IL9R, CADM4, FMOD, ALPK1, CRACR2B, HAUS4, ICA1, LMOD2, NUDT18, PCDHA6, TBC1D8B, BLOC1S6, BPIFA1, IFNA7, ITIH1, BMP1, PKP2, POLD2, INPP5E, SOS1, CARM1, TFPT, TRIM21, RANBP1, AMACR, PSMD2, PLPP1, ASTN1, POU5F1, CTDSPL2, MYL5, MLN, RAD23A, DRG1, ADA, PRKCD, KLK7, DUSP6, DHX58, ARID4B, GPR155, ZSCAN4, REEP3, FGF2, CENPC, ADGRG1, TAF9B, NR1H3, BRD2, ZNF580, RAD51B, ERRFI1, CACNA1A, SLC26A8, ADAM9, CAMK2A, DYNLT1, TULP1, HNRNPD, HGS, MAP2K2, NOS1, RPS5, CHMP1A, LIF, FOXL2, OTX1, BRK1, NUSAP1, TRIM67, NCS1, PIK3R4, CACNG5, CDH1, CACNA1D, CDC42, RDH13, CKMT1A, MCF2, ST3GAL1, FHL2, CAV3, CDH7, RFTN1, NT5C2, SRSF1, ARNT, CNGA1, PRDM4, ANKRD11, MUC6, FBXW7, ERI1, EIF4A3, CCL8, RRAGB, CXCL5, SENP2, TRIM5, KAT6B, FOSB, CYP4A11, ABCB4, AP4M1, PMM1, GSTO1, GLRA2, VEGFB, SORL1, IL15, RANBP2, CRP, KIF18B, SLC26A11, NAA15, LATS2, MAP3K11, ATM, PSMD3, RPL19, SEC11A, AIFM1, CRABP2, TICAM1, CNR2, CYBA, PICALM, METTL25B, STX4, FCRL5, P2RX2, PLA2G4C, MYOC, CD300C, SIRPG, DEFB124, CALR3, PIP5K1B, GPAA1, IL12RB1, LIAS, TRAM1, CDKL1, EZR, LLGL2, DLG4, CHRNA4, ALAS2, KRT19, SDCBP, OR10H3, FCN1, ACVR2A, EHD2, AKT2, SMARCC2, ITK, DRD2, H2BW1, DNMT3B, CYP3A4, NLRP3, MELK, RAF1, APOH, CALM1, RHOT2, PLD6, DUT, ACOX1, RPL7A, FANCD2, SRSF4, ERLIN2, PRMT7, PTEN, CPNE3, SERINC2, CENPO, PIK3CA, PDE10A, SLC26A9, TOMM34, KCNA6, PINK1, TYW1, OPLAH, ANAPC4, SULF2, CNTFR, CFB, SPDEF, NDC80, BPI, HNF1B, GEMIN2, TNFRSF14, PAK3, HLA-A, RBM8A, LRP5, VPS18, IL33R, BBS7, PDPK1, ATP2A1, RAB3B, SIPA1L2, ALLC, XPO1, SYT12, MCM6, KANK1, SMARCB1, CCR2, KRTAP9-3, EFNA1, PLK2, CDKN2A, GRID2, RPS6KB1, CAPN3, CHI3L1, TIAM1, HRH2, NPR1, LPIN1, PREB, AQP1, ALOX15, FUOM, BRINP2, MBIP, ACTR3B, STX3, WNT8B, HSFY1, TRADD, AIRE, ATP9A, CCNB1, GRPR, AGER, TBC1D17, MAPK1, HMBS, ARRDC3, TNFSF13B, BAIAP2L2, TPR, ZFPM1, ERBB2, PYGL, ATP6V1B1, SF3A2, B2M, POU2F3, RBBP6, MPIG6B, ACSL4, LRP6, NKX2-1, CCL2, SEH1L, SOX4, PRMT2, RASSF1, CCNB1IP1, SLC25A15, OR6C1, EID2, CLN8, DLX5, BCAT2, CCDC62, SCIMP, ATP5PF, BAP1, ERP29, MTG1, LPA, ITIH5, KIF18A, SLC38A4, CAV2, PSMC5, VANGL2, SLAMF7, ATG3, UBL4B, RHOBTB3, FAF2, H2AX, DDHD2, DYNC1H1, ERN2, MED31, PPM1A, FOXC2, LGI1, SCN1B, TNFRSF4, LYSMD4, PDE5A, NDUFC1, ANXA8, QDPR, EIF2B5, UBE2D3, HTR5A, GOLGA1, RAC2, DNA2, GCG, SASH3, ABI1, TUBGCP2, NPPA, APLNR, TIE1, IL36RN, DISC1, PLXNB1, CTC1, DUSP23, RAB26, GRIK5, NRAS, EYS, GRIN2B, INPP5K, TRAF2, CHRD, STK24, RAG2, GJA5, RGS14, HS6ST1, RARB, RRP1B, E4F1, TAF6L, DLAT, ASPNAT, METTL2A, ETV1, KCNH5, IFNA8, CRIPTO, ATP6AP1, SSTR2, USP6NL, INPP5D, PSMB6, CCL21, PHOSPHO1, POFUT2, SH3GLB1, UBR1, PDCD10, MCUR1, GRIA1, AJUBA, ACSBG1, SSH2, NKD2, RANGRF, OPRM1, LAMB2, ERCC3, WNT3A, JUN, GALNT18, GIGYF2, IL10RA, IL2, P2RX3, PRKCB, SPOUT1, ICAM2, MYO5A, TSNAX, TWF1, ACAN, CFL1, DSCC1, AGO3, BMP10, MAP2K3, TRIM24, MTHFD1L, ZNF793, RAG1, MAPK9, TUBB3, MAD1L1, CHST9, ASIC2, ZBTB16, APRT, RFNG, PAK5, CHRNA1, HDAC8, CYTH1, SPDYE5, RASSF2, CD1D, ECT2, APOBEC3G, MSN, MDH1, CYP26B1, CNP, ITGB1BP1, JAK1, BMP6, PTPRQ, TRIM27, POLQ, ASCL1, KCNN2, SLC23A2, NOTCH1, ITGA2, SOD1, DHRS4, RETREG3, POLR2G, SLCO1A2, ACTRT1, ETS1, H4C3, POP5, ABCC5, G6PC1, CD69, EDA, RPS6KL1, ADM, ASF1B, FKBP1A, KIF26A, CTNNA1, TOPORS, GRB2, EPHX2, GSK3B, EXOC3, H2AC19, RBP4, TWF2, KCNV2, CREBBP, CD9, TYMS, RBMX, BAG5, HTT, ACKR3, APP, RPTOR, CHSY1, ZBTB1, MACIR, RNF144B, MAPK10, SLF2, NARS1, KCNH8, NFKBIA, NOM1, LDLRAP1, LAMTOR5, MUC17, ACTB, MYL7, CACNB4, OR52K2, RPL9, SCN7A, PON3, INTS12, AIF1, SCARB1, TDG, TAF9, HAS1, HMOX2, PPP1R2B, ARHGEF26, IL10, WT1, ZPR1, FOXO6, CCAR2, LMF1, ACE2, ARHGEF37, TUBA3C, GGA3, CD46
Column: pone.0200003.s006.txt--Unnamed_161

Paper: PMC6049916 (part 56 of 145)
